Paper: PMC12609989
Source: Rummagene, which extracts columns of genes from supplementary tables. Genes are given as human symbols even where the study used another organism, and not in the table's order.

Column: animals-15-03201.nxml-Table_1-Hub_Gene
Genes (5): AGPAT5, ARPC5, DDR2, RPL34, RREB1
